Paper: PMC7691570
Gene lists read by software from the paper's tables and supplementary files (Rummagene). Names were converted to human gene symbols, whatever the organism studied; row order is not kept.

Column: fneur-11-582160.nxml--Gene_omim
Genes (35): ATP7B CLPB CSTA DDC DNAJC12 DNAJC19 ELOVL4 FA2H FOLR1 GAMT GCDH HSD17B10 L2HGDH MT-ATP6 NEU1 NGLY1 PC PLA2G6 PMM2 SACS SCP2 SLC18A2 SLC19A3 SLC2A1 SLC30A10 SLC39A14 SLC6A3 SLC6A8 SPR SRD5A3 ST3GAL5 SUCLA2 TH TTPA WDR45

Column: Table_6.DOCX-0-IEM_group_Genes
Caption: Click here for additional data file
Genes (170): ABAT ABCD1 ABHD12 ABHD5 ACAT1 ACO2 ACOX1 ACSF3 ADSL AFG3L2 ALDH3A2 ALDH4A1 ALDH5A1 ALDH7A1 ALG1 ALG13 ALG6 APOB ARG1 ARSA ASL ASNS ASS1 ATP13A2 ATP7A ATP7B ATP8A2 AUH B4GALNT1 BSCL2 BTD CAD CLN3 CLN5 CLN6 CLN8 CLPB COG4 COG5 COG8 COQ2 COQ6 COQ8A CTSA CTSD CTSF CYB5R3 CYP27A1 CYP7B1 DARS2 DDC DHFR DLD DNAJC19 DNAJC5 DPAGT1 DPM1 ECHS1 ELOVL5 ETHE1 FA2H FBXL4 FH FTL FUCA1 GALC GALT GBA1 GBA2 GCDH GCLC GLB1 GOSR2 GRN GSS HEXA HEXB HIBCH HLCS HMBS HPD HPRT1 HSD17B10 HSD17B4 IVD KCTD7 L2HGDH MAN2B1 MANBA MARS2 MAT1A MCEE MDH2 MECR MFSD8 MLYCD MMUT MPDU1 MPV17 MSTO1 MTTP MVK NADK2 NAXE NEU1 NGLY1 OPA1 OTC PAH PANK2 PC PGAP1 PGAP3 PHGDH PHYH PIGG PIGN PLA2G6 PMM2 PMPCA PNP PNPLA6 PNPO POLG PPT1 PRKN PSAP PTS QDPR RFT1 RPIA SACS SCARB2 SCP2 SEPSECS SERAC1 SLC13A5 SLC17A5 SLC19A3 SLC1A3 SLC25A12 SLC25A15 SLC25A19 SLC2A1 SLC30A10 SLC30A9 SLC39A14 SLC39A8 SLC46A1 SLC6A19 SLC6A5 SNX14 SPR SRD5A3 ST3GAL5 SUCLA2 SUCLG1 SUMF1 SUOX TH TIMM8A TPI1 TPK1 TPP1 TRAPPC11 TTPA TWNK UPB1 WARS2 WDR45
